Gene lists read by software from the paper's tables and supplementary files (Rummagene). Names were converted to human gene symbols, whatever the organism studied; row order is not kept.

Genes (416): A2M, ABCA1, ABCC9, ACOT11, ACVRL1, ADAM17, ADAM19, ADAMTS12, ADAMTS14, ADAMTS6, ADRA1D, AEBP1, AIM2, AK1, AKR1B1, ALDH1A3, ALOX15B, AMOTL1, ANGPT2, ANKH, ANKRD33, ANKRD37, ANPEP, APCDD1L, APH1B, APOC1, APOE, AREG, ARG2, ARHGAP22, ARHGAP31, ARL4A, BAALC, BCAS2, BGN, BHLHE41, BMP1, BMPER, BNC2, BTBD19, BTNL9, C2CD4B, C2orf92, CACNA1C, CACNA2D3, CALD1, CAMK2A, CBLB, CCDC102B, CCDC33, CCDC97, CCL20, CD58, CD82, CERCAM, CFLAR, CHST1, CLDN14, CMAS, CMKLR1, CNIH3, CNKSR3, CNN3, COG6, COL18A1, COL1A1, COL1A2, COL4A1, COL4A5, COL4A6, COL5A1, COL5A2, COL5A3, COL6A2, COL6A3, COL9A3, CPE, CPNE4, CPNE5, CRLF1, CRMP1, CRTAC1, CSF1, CTHRC1, CTSB, CTSC, CTSL, CUBN, CXCL1, CXCL8, CXCR4, CYGB, CYTH3, DDR2, DIRAS3, DNAJC18, DNM1, DOCK10, DUSP10, EBF1, EBF2, EBI3, ECE1, EDA, EDNRA, ELL2, EML1, ENG, EPHB1, EREG, EVA1B, EXTL2, F2R, FABP5, FAM151B, FAM43A, FAM78B, FAP, FBLN7, FBXL13, FBXO16, FBXO32, FGF1, FGFR1, FGFR1OP2, FIBCD1, FLT1, FMNL1, FMNL3, FN1, FNDC3A, FOXS1, FRMD4A, FYB1, FYN, FZD3, GABBR2, GALC, GAMT, GAS7, GBE1, GEM, GFPT2, GGT5, GIPR, GLIPR1, GLIPR2, GMFG, GNA15, GOLT1B, GPAM, GPC1, GPR158, GPR173, GRB10, GRIK4, GSTT2B, HECTD2, HECW2, HES4, HEY1, HEY2, HGF, HIF3A, HILPDA, HIPK2, HS2ST1, HTR1F, HTRA1, HTRA3, HYCC1, ICAM1, ICAM5, IGFBP2, IGFBP5, IGSF1, IL1A, IL1B, IL1RAPL1, IL31RA, IL33, IQSEC1, IRAK2, ITGA1, ITGA10, ITGA11, ITGA4, ITGA5, ITPR1, ITPR2, JAK3, JAM3, JARID2, KCNG1, KCNJ8, KCNK3, KIAA1755, KIF26B, KLF12, KLHL4, KLHL5, KRT79, LAMA4, LAMB1, LAT, LEF1, LIMD1, LINGO2, LMNTD1, LOXL2, LRFN5, LRP12, LTBP1, LTBP2, LZTFL1, MAGI2, MAP1B, MARCKS, MCTP1, MDGA1, MEDAG, MEGF10, MFAP2, MFGE8, MGP, MMP19, MRC2, MSC, MT2A, MTSS1, MYL9, MYO10, NAV1, NBPF26, NBPF6, NDP, NFATC2, NFKBIA, NID1, NID2, NINJ1, NKAIN3, NMNAT2, NOTCH1, NOTCH2, NOTCH3, NPAS3, NPC2, NPTX2, NR1H3, NR2F1, NR4A2, NRCAM, NREP, NRG3, NRIP1, NRP1, OPRD1, ORAI2, OSBPL6, P2RX1, P3H1, PAEP, PALM2AKAP2, PANX1, PAX8, PCOLCE, PDE2A, PDE4DIP, PDE7B, PDE8B, PDGFRB, PDK3, PDLIM3, PFKFB4, PHC2, PHLDB1, PIK3CG, PKIG, PLA2G5, PLEKHO1, PLOD2, PLXDC1, PLXND1, POPDC1, POPDC3, PPFIBP1, PRAME, PRCD, PRDM1, PRICKLE2, PRKAR1B, PRRC1, PRSS23, PSME4, PTHLH, PTP4A3, PTPA, PTPRE, PTX3, PXYLP1, RAI14, RASA4B, RASGEF1C, RASGRF2, RASSF8, RCN3, RECK, RECQL, RELB, RFX8, RGMB, RGS17, RHBDF2, RHOQ, RIPK2, RIPK4, RND3, RNF144A, RNF175, ROR1, RPGR, RUNX2, SAT1, SCG5, SDC2, SEC24A, SEMA3A, SERPINA1, SERPINE1, SERPINH1, SETBP1, SGIP1, SH2B3, SH3TC2, SHANK3, SLAMF9, SLC22A23, SLC23A2, SLC2A14, SLC2A3, SLC45A1, SLC46A3, SMIM3, SNAI2, SNED1, SNTB1, SOD2, SOX6, SPARC, SPHK1, SPOCD1, SPRED3, SPRY4, SRGN, SRPX, SRPX2, SSPN, ST3GAL5, ST6GALNAC6, STAC2, STC1, STK10, STRA6, STXBP5, SULF1, SUSD4, SYN3, TBX2, TBXA2R, TCEAL9, TEK, TENT5A, TFPI2, TGFB1, TGFB1I1, TGFBI, THBS2, TIMP3, TIMP4, TIPIN, TLR2, TMEM45A, TNFAIP3, TNFAIP6, TNFSF10, TNS1, TNS2, TNS3, TOX, TPST1, TRAF1, TRAM2, TREM1, TRIM9, TRPS1, TSHZ3, TSPAN9, TTC21A, TTC8, TTLL7, TUBA1A, TUT7, TWIST1, VASH1, VEGFC, VSNL1, WDR41, WTAP, ZBTB46, ZEB2, ZFPM2, ZNF365, ZNF385B, ZNF697, ZP1
Column: can-25-1117_table_s3_suppst3.xlsx-3_ArchetypesGenes-Unnamed_1

Genes (253): ABCA10, ABCC1, ABCC2, ABCC3, ABHD17C, ABO, ACAT2, ACSS2, ADAMTS12, ADAMTS2, ADAT2, ADGRG6, AFAP1L2, AGR2, AK7, AKR1B10, AKR1C1, AKR1C2, AKR1C3, ALDH1A2, ALDH2, ALDH3A2, ANKRD36C, ANXA10, ANXA4, APBB1IP, AQP11, ARHGEF16, ARL14, ARRB1, B3GNT6, B9D1, BBOX1, BID, BTBD16, BTNL8, CABLES1, CALHM3, CAPN8, CAPN9, CAV2, CCDC24, CCDC34, CCDC69, CCDC88C, CCL26, CDC42EP1, CDH23, CEMIP2, CGREF1, CHCHD10, CHCHD7, CLDN18, CNNM4, COBL, CREB3L1, CTSE, CYP3A5, CYSTM1, DHCR24, DHCR7, DHODH, DHX33, DHX35, DLG5, DNAH2, DNPH1, EBF1, EGFL7, ELF3, ELOVL6, ENC1, EPB41, EPB41L1, EPB41L4B, ERBB3, ERICH3, ERN2, EVPL, EXOC6, FADS2, FASN, FBLIM1, FDFT1, FDPS, FGFBP1, FOXA2, FRK, G6PD, GAL, GBP2, GCLC, GCLM, GCNT1, GDF15, GFOD1, GMDS, GNAZ, GOLM1, GPX2, GRIN2A, GRIN2D, GSR, HAS3, HES6, HGD, HIC2, HMCES, HMGCS1, HMOX1, HTR2B, IDH1, IFT25, IL17RB, IL20RA, INSIG1, IQGAP2, KALRN, KLF2, KLF4, KLK1, KLK15, KLK3, LBHD1, LDB2, LDHB, LGMN, LGR4, LRP4, LRP8, LY6K, MATR3, MCRIP2, MDH2, ME1, MEGF9, METAP1D, MMAB, MORC4, MTHFS, MUC5AC, MVD, MVK, MYEOV, NADK, NCBP2AS2, NFATC1, NKD2, NOC2L, NOP16, NOS3, NPM2, NPR1, NQO1, NRG4, NUP210, ONECUT3, OXLD1, P2RX1, P2RX6, PANK3, PARD6B, PCBD1, PCSK9, PELI2, PGD, PIK3C2B, PIR, PKDCC, PLAC8, PLCXD1, PLK2, PNMA2, POF1B, POP1, PPFIBP2, PRAG1, PRDM16, PRSS21, PSCA, PSMA1, PTGIS, PTGR1, PTPRJ, PTPRN2, PUS7, RAB27B, RAB3B, RAB7B, RAMP1, RCC1, RHBDL2, RHOF, RIMKLA, RNF183, RNF220, ROR2, S100P, SCD, SCRN3, SDK2, SEL1L3, SERPINB1, SFN, SFXN4, SINHCAF, SLC12A8, SLC25A1, SLC29A2, SLC2A6, SLC40A1, SLC44A3, SLC45A3, SLC7A11, SLC9A1, SLCO2B1, SPATC1L, SPIN2B, SQLE, SQSTM1, ST6GALNAC3, SYTL1, TBC1D30, TBX1, TESC, TFF1, TFF2, TFF3, THEM6, TKT, TM7SF2, TMEM97, TNFRSF21, TRERF1, TRIM16, TRIM7, TRIM73, TRNP1, TSEN2, TSPAN1, TSPAN15, TSPAN8, TST, TXNRD1, TXNRD2, UGDH, UST, VILL, VSIG1, ZFPM1, ZNF438, ZNF584, ZNF789
Column: can-25-1117_table_s3_suppst3.xlsx-3_ArchetypesGenes-Unnamed_2

Genes (802): A2M, AADAC, ABCA3, ABCA9, ABCC1, ABCC4, ABCG2, ABHD17B, ABHD6, ABI3BP, ACAT1, ACOX1, ACSS3, ACTR3B, ADAM19, ADAMTS1, ADAMTS12, ADAMTS17, ADAMTSL4, ADAT2, ADCY3, ADGRA2, ADGRL3, ADRA1D, AEBP2, AFMID, AGPAT4, AHCY, AK1, AK5, ALG6, ALKBH5, AMD1, ANGPT1, ANGPT2, ANK1, ANK2, ANK3, ANKRD13B, ANKRD29, ANKS1B, APBA2, APCDD1L, APOC1, APOO, AQP7, ARG2, ARHGAP11A, ARHGAP21, ARHGAP23, ARHGAP24, ARHGAP29, ARHGAP42, ARHGEF4, ARHGEF6, ARID1A, ARL15, ARL4C, ASPH, ATAD3A, ATAD3B, ATF7IP2, ATP5MC1, ATP8A1, ATP8B2, ATXN1, AXL, B4GALT2, BACH2, BAG2, BARX2, BCAT1, BEGAIN, BEX3, BGN, BIN3, BLID, BLMH, BMAL2, BMPER, BNC2, BOLA3, BOP1, BRIX1, BTG1, C13orf42, C1QBP, C2CD5, CA9, CABLES1, CACNA2D3, CAD, CADM2, CADPS, CALCRL, CAMK1, CAPRIN2, CAPZB, CARD16, CARD8, CARM1, CARNMT1, CAV1, CBL, CBX6, CCDC138, CCDC141, CCDC150, CCDC152, CCDC69, CCN1, CCNA1, CCT4, CD47, CDC20, CDC42EP4, CDC7, CDH2, CDH23, CDH6, CELF1, CENPO, CENPP, CENPU, CENPV, CEP170, CERS6, CFL2, CHAF1A, CHN1, CHRFAM7A, CKAP2L, CKMT2, CKS2, CLASP2, CLCN3, CLCN5, CLDN10, CLDN18, CLIC4, CLMP, CLSPN, CLUH, CMAS, CMSS1, CNIH3, COL11A1, COL14A1, COL4A6, COL5A3, COL9A3, COLGALT2, COPRS, CORO2B, CPED1, CPNE4, CPNE7, CRACD, CREB3L2, CREB3L3, CRPPA, CRY1, CSDC2, CSE1L, CSF1, CSPG4, CTNNAL1, CTPS1, CTSC, CYB5R1, CYFIP2, DACH1, DBF4B, DCAF13, DCLK2, DCUN1D5, DDAH1, DDX11, DENND1A, DENND2C, DENND5B, DFFA, DGKD, DGKG, DHFR, DHX57, DIPK1A, DKC1, DKK1, DNA2, DNAH12, DNAI2, DNAJA1, DNAJA4, DNASE1L1, DNM1, DNM1L, DNM3, DNMT1, DNMT3A, DOCK11, DOCK6, DOP1B, DOT1L, DPH2, DPP9, DPYSL3, DSEL, DUSP2, DUSP5, DZIP1, EBPL, ECE1, EEIG2, EGFL7, EGR3, EHD1, EIF2B3, EIF3E, EIF3M, EIF4G3, EIF5A, ELOVL5, EML6, ENAH, ENG, ENPP1, EPHA7, EPHB2, EPHB6, EPN2, ERCC1, ERCC2, EREG, ERI3, ESPN, ETV1, ETV5, EXOC6, EXOG, EXT1, FABP5, FAM124A, FAM168A, FAM171A1, FAM171B, FAM180A, FAM78B, FANCA, FAR2, FARSA, FBN1, FBXO17, FBXO30, FERMT3, FGD5, FGFR1, FHAD1, FHL1, FHL3, FKBP10, FKBP4, FLI1, FLNC, FLT3, FMNL1, FMNL3, FNBP1, FNDC3A, FNDC4, FOSL1, FOXO1, FOXP2, FXN, FXYD5, FYB1, FYN, FZD4, GAL, GALNT13, GALNT14, GAMT, GAREM1, GATA2, GATA6, GCKR, GCN1, GINS4, GJA1, GLIPR1, GLO1, GLRX5, GMEB1, GNE, GNG4, GNG5, GNL3, GNS, GOLGA4, GOLT1B, GORAB, GPAT3, GPATCH11, GPATCH4, GPI, GPR153, GPR158, GPRC5B, GRAPL, GRIP2, GSE1, GTF2F2, GTF3C6, HACD3, HACE1, HAS2, HES2, HEY1, HEY2, HGF, HMBS, HMG20B, HMGA1, HPCAL1, HPGD, HS2ST1, HS3ST1, HS3ST5, HS6ST2, HSPA12B, HSPA4L, HSPA6, HSPA8, HSPD1, HSPE1, HSPE1-MOB4, HTR2C, IFT57, IGDCC4, IL13RA2, IL17RB, IL17RD, IL1RAPL1, IL31RA, IL33, IL4R, INTS13, IPPK, IQSEC1, IRAK1, IRAK2, ITGA4, ITPR1, ITPR3, JAK2, JAM3, KCNAB2, KCTD5, KCTD6, KHSRP, KIAA0930, KIAA1549L, KIAA1671, KIAA1755, KIF26B, KIF3C, KLF12, KLF16, KLF5, KLHL18, KLHL29, KLHL4, KLHL42, KLK10, KPNA6, KRI1, KRT79, L3MBTL4, LAMA4, LAMC1, LARS2, LBR, LDB2, LDHB, LDLRAD3, LETM1, LGALS1, LGI4, LIMD1, LIMS1, LIN28B, LIN54, LMNB2, LMO1, LOXL1, LOXL2, LRATD2, LRCH2, LRIG1, LRP8, LRRC1, LRRFIP2, LTBP1, LUZP2, LXN, LYPD6, MACROD1, MAN1A1, MAN1A2, MAP1B, MAP2K3, MAP4K2, MAP4K3, MAPKAPK3, MAST4, MATR3, MBD3, MCM3, MCM4, MCM5, MDFIC, MECOM, MECR, MEIS1, MEIS2, MERTK, METTL8, MFSD12, MGAT3, MOCOS, MORC3, MPDZ, MRC2, MRTO4, MSRA, MTF2, MTHFD1, MYBBP1A, MYBL2, MYC, MYO5A, MYO7A, MYRF, MYRIP, NAA16, NAA25, NAA50, NADK2, NBEA, NBL1, NCAPG2, NCLN, NCOA3, NCOR1, NCS1, NDC1, NDUFAF4, NDUFB3, NECTIN1, NEK10, NEMP2, NES, NFIA, NFIC, NHSL1, NID2, NLE1, NLRC5, NOA1, NOC3L, NOLC1, NOP2, NOP56, NOP58, NOS3, NOVA1, NPPC, NPW, NR1H3, NR5A2, NRG2, NSMAF, NSUN6, NT5DC2, NTNG1, NTRK2, NTSR1, NUDC, NUP155, NUP188, NUP210, NUP35, OAF, ODC1, OOEP, OSBPL6, P2RX1, PABPC4, PAK3, PANX1, PARPBP, PCCB, PCSK5, PDE12, PDE2A, PDE4D, PDE7B, PDIA2, PDIA5, PDLIM3, PDLIM5, PDS5B, PDSS1, PEAR1, PECAM1, PFAS, PFDN2, PHACTR2, PHLDA1, PHLDB1, PI16, PIK3CB, PKIA, PKIG, PKN3, PLA2G4A, PLCB1, PLK4, PLOD1, PLPP1, PLPP3, POFUT1, POLE, POLE2, POLR1A, POLR1B, POLR1C, POLR2B, POLR3G, POLRMT, POP1, PPAT, PPM1K, PPP1R14A, PPP1R8, PPRC1, PRDM15, PRDM8, PRKACB, PRKAR1B, PRKCD, PRKCE, PRKD1, PRMT3, PROX1, PRRG4, PRRX1, PRRX2, PRTFDC1, PSMA1, PSMA5, PSME4, PTDSS1, PTHLH, PTP4A1, PTP4A2, PTPN7, PTPRB, PTPRG, PTPRR, PTTG1, PUS1, QSOX2, R3HDM1, RAB27B, RAB30, RABEP1, RABGGTB, RAD54L, RAMP1, RANBP2, RAP1B, RASD1, RASGRF2, RASSF3, RASSF9, RBBP8, RBL1, RCC1, RCC2, RCL1, RECQL, RECQL4, REEP2, REPS1, RERE, REV3L, RFC3, RFX3, RFX8, RGCC, RGS20, RGS4, RGS5, RGS9, RHBDD3, RICTOR, RIPK4, RNF125, ROBO1, ROR1, RPF1, RPF2, RRM2, RSL1D1, RUNX2, RUNX3, RUVBL2, S100A2, SACS, SALL4, SAMD5, SASH1, SCAI, SCD5, SCFD2, SEC14L4, SELENOT, SEMA3A, SERBP1, SERPIND1, SERPINE2, SERPINH1, SERTAD2, SETBP1, SFMBT1, SFXN5, SGSM1, SH2B3, SH3BP5, SH3PXD2A, SHANK3, SHMT2, SIM2, SINHCAF, SIPA1L1, SKP2, SLC14A1, SLC16A1, SLC19A1, SLC23A2, SLC25A12, SLC25A33, SLC27A1, SLC27A4, SLC35D4, SLC35E4, SLC35F1, SLC38A12, SLC39A11, SLC4A3, SLC4A7, SLC6A9, SLC7A6, SLC9A1, SLC9A7, SLC9A9, SLIRP, SMAD1, SMAD6, SMPD2, SMYD5, SNAP23, SNAPC4, SND1, SNRPD1, SNRPF, SNU13, SOCS1, SORD, SOWAHC, SOX4, SPHK1, SPOCD1, SPRED3, SPRY1, SPRY4, SPTBN5, SQSTM1, SRM, SRPRB, SSTR2, SSUH2, SSX2IP, ST3GAL3, ST3GAL6, ST7, STARD7, STARD8, STEAP1B, STON2, SULT1A1, SYPL2, SYT1, SYT7, SYTL4, TANC1, TANGO6, TBL1X, TCEAL9, TCF3, TCF4, TCF7, TCF7L1, TEAD4, TENT5A, TEX10, TFDP1, TFPI2, TGFB1, THOP1, THRB, TIAM2, TIE1, TIMM9, TLR4, TM7SF3, TMC8, TMCC3, TMED3, TMEM117, TMEM131L, TMEM135, TMEM158, TMEM163, TMEM245, TMEM51, TMOD1, TMTC2, TNFAIP6, TNFRSF19, TNFRSF1B, TNPO2, TNS2, TOMM40, TOP1MT, TPM2, TPST1, TRAP1, TRIM25, TRMT44, TRUB2, TSEN2, TSHZ3, TSPAN13, TTC28, TTC7B, TTI2, TTL, TTLL7, TTYH2, TWSG1, UBB, UBE3D, UCK2, UHRF1, UHRF2, UQCRH, UQCRHL, URB1, URB2, UROS, UTP4, VAV3, VEPH1, VMO1, WDHD1, WDR12, WDR3, WDR35, WDR4, WDR43, WLS, WNT7B, WSCD1, WT1, XPO5, XYLB, YBX1, ZCCHC24, ZEB1, ZFHX4, ZFPM1, ZNF212, ZNF235, ZNF467, ZNF532, ZNF589, ZNF593, ZNF692, ZNF804A, ZNF90
Column: can-25-1117_table_s3_suppst3.xlsx-3_ArchetypesGenes-Unnamed_4

Genes (72): ABCA7, ABCC2, ABHD11, ADGRF1, AOAH, BCAS1, BDH1, BTNL8, CAPN8, CASZ1, CD70, CDH17, CEACAM1, CLDN7, CRACR2B, CYP2S1, CYP3A5, CYP4F12, DNM2, DPP4, DQX1, DUOX2, EFNA1, EPHX2, ERBB3, ERN2, FA2H, FABP1, FAM177B, FCGBP, FMO5, GCNT3, GDA, HNF4A, HSD17B2, HSH2D, LGALS4, MEGF6, MGAM2, MOGAT3, MUC13, MUC17, MUC3A, MUC5B, MYO1A, MYO7B, NHERF4, NPIPB15, NR3C2, ONECUT3, PLAC8, PLS1, PNCK, PPARA, PRODH, PROM1, PTPRR, RHBDL2, RHOBTB1, RHPN2, RNASEL, RNF183, SLC30A10, SLC67A1, SLC6A20, SLCO2B1, TJP3, TM4SF20, TM6SF2, TMC5, TMEM45B, VILL
Column: can-25-1117_table_s3_suppst3.xlsx-3_ArchetypesGenes-Unnamed_5

Genes (1687): AADAT, AAK1, AAMDC, ABCB10, ABCC3, ABHD11, ABHD17C, ABHD3, ABO, ACAA1, ACACA, ACBD6, ACD, ACER2, ACER3, ACP6, ACSL5, ACSS1, ACTG1, ACYP1, ADAM15, ADCY1, ADCY2, ADCY3, ADGRE5, ADGRF1, ADGRL1, ADI1, AFAP1L2, AFG1L, AGFG2, AGMO, AGPAT2, AGR2, AGR3, AHCYL2, AHI1, AIMP2, AK3, AK7, AKAP1, AKAP7, AKR1B10, AKR7A3, ALDH2, ALDH9A1, ANAPC11, ANAPC15, ANGPTL1, ANKMY1, ANKRD18A, ANKRD18B, ANKRD20A1, ANKRD36, ANKRD36B, ANKRD36C, ANKRD54, ANKRD9, ANKS6, ANKUB1, ANLN, ANO1, ANO5, ANP32E, ANTKMT, ANTXR2, ANXA10, ANXA4, AOAH, AP1S1, AP1S2, AP2B1, AP3M2, APAF1, APOLD1, APRT, ARC, ARGLU1, ARHGAP11A, ARHGAP11B, ARHGAP26, ARHGAP33, ARHGEF11, ARHGEF2, ARHGEF38, ARHGEF39, ARHGEF40, ARK2C, ARL13B, ARL14, ARL16, ARL17B, ARL4A, ARL6IP6, ARPC1B, ARRB1, ASB13, ASF1B, ASH2L, ASPM, ASTN2, ATAD2, ATAD5, ATP5F1D, ATP5MC1, ATP5MC3, ATP5MG, ATP5PD, ATP5PF, ATP7B, ATP8B1, ATP8B3, ATR, ATXN7L1, ATXN7L3B, AURKA, AURKB, AXIN1, B3GALT5, B3GLCT, B3GNT3, BACE2, BAG5, BAHCC1, BANF1, BARD1, BATF, BAX, BAZ1B, BCAP29, BCAS1, BCL10, BCL2L14, BDH1, BHLHE41, BICDL1, BIRC5, BLM, BLNK, BLOC1S4, BMP4, BOK, BOLA1, BOLA2B, BORA, BPNT1, BRCA1, BRCA2, BRD3, BRD7, BRD8, BRD9, BRINP1, BRIP1, BTBD2, BTG2, BTG3, BUB1, BUB1B, BUB3, BUD31, C2CD3, C4BPB, CA12, CABLES1, CACNA1H, CACNA2D1, CACNB4, CADM2, CALHM3, CALM3, CAMK2G, CAMK2N1, CAMSAP3, CAP2, CAPN15, CAPN5, CAPN8, CAPN9, CAPRIN1, CARMIL1, CASP6, CASP8AP2, CAST, CASZ1, CATSPER2, CAV3, CAVIN3, CBFB, CBX3, CBX5, CCDC137, CCDC138, CCDC14, CCDC15, CCDC150, CCDC152, CCDC171, CCDC18, CCDC34, CCDC66, CCDC74A, CCDC88A, CCDC88C, CCHCR1, CCM2, CCNA2, CCNB1, CCNB2, CCNE1, CCNE2, CCNF, CCNH, CCP110, CCSAP, CCT3, CCT5, CCT7, CD55, CDC14B, CDC20, CDC23, CDC25B, CDC25C, CDC40, CDC42BPA, CDC45, CDC6, CDC7, CDCA2, CDCA3, CDCA4, CDCA5, CDCA7, CDCA8, CDH17, CDH23, CDHR3, CDK1, CDK5RAP2, CDKL1, CDKN2D, CDKN3, CDR2, CDT1, CDYL2, CEACAM6, CEBPZOS, CEMIP, CENPA, CENPC, CENPE, CENPF, CENPH, CENPK, CENPL, CENPM, CENPN, CENPO, CENPP, CENPQ, CENPT, CENPU, CENPW, CEP112, CEP126, CEP128, CEP152, CEP162, CEP192, CEP20, CEP295, CEP350, CEP41, CEP43, CEP55, CEP57L1, CEP70, CEP85, CEP85L, CEP89, CES2, CETN3, CFAP119, CFL1, CHAF1A, CHAMP1, CHCHD10, CHCHD2, CHCHD6, CHD1L, CHD9, CHEK1, CHEK2, CHTF18, CIBAR1, CIDEC, CIP2A, CIRBP, CISD3, CIT, CKAP2, CKAP2L, CKAP5, CKS1B, CKS2, CLCF1, CLDN12, CLDN4, CLIC1, CLIC3, CLSPN, CLTB, CLYBL, CMBL, CMSS1, CMTM4, CNIH4, CNNM4, CNOT10, CNTLN, CNTRL, CNTROB, COA1, COA4, COA6, COBL, COG2, COL17A1, COMMD4, COP1, COPE, COPS6, COPS9, CORO2A, COTL1, COX17, COX20, COX4I1, COX5A, COX6B1, COX6C, COX7A2, COX7B, COXFA4, CPAP, CPSF2, CPT1A, CRACD, CRACDL, CRACR2B, CREB1, CREB3L1, CRMP1, CROT, CSNK1G2, CSPP1, CSRNP3, CSRP1, CSRP2, CSTF3, CTCF, CTDSP1, CTDSPL, CTDSPL2, CTPS1, CTSE, CTSS, CUX1, CYBA, CYC1, CYCS, CYP3A5, CYP4F12, CYRIB, CYSTM1, DACH1, DAP3, DAZAP2, DBF4, DBF4B, DBI, DCAF1, DCAF15, DCAF7, DCLRE1C, DCP2, DCTN5, DDB2, DDX10, DDX11, DDX39A, DDX46, DECR1, DEK, DENND1B, DENND4B, DENND6A, DEPDC1, DEPDC1B, DERL3, DGCR8, DHFR, DHRS4L2, DIAPH1, DIAPH3, DLG3, DLGAP5, DMAC1, DMC1, DNA2, DNAH14, DNAH2, DNAJA3, DNAJC15, DNAJC22, DNAJC9, DNASE1, DNM2, DNMBP, DNMT1, DNPH1, DOCK4, DPH6, DPM2, DPM3, DPP4, DPY19L1, DRC8, DSCC1, DSN1, DTL, DTX2, DTYMK, DUSP6, DYNC2I2, DYNLL1, DYNLT1, DZIP3, E2F1, E2F5, E2F8, EBP, ECI1, ECT2, EDEM3, EDNRA, EEF1B2, EEFSEC, EEPD1, EFCAB7, EFNB2, EID1, EID2, EID2B, EIF3K, EIPR1, ELF3, ELOB, ELOVL6, ELP4, EMC9, EMP2, ENGASE, EPB41L1, EPB41L2, EPB41L4A, EPB41L4B, EPB42, EPCAM, EPM2AIP1, ERBB3, ERH, ERI2, ERICH1, ERN2, ESCO2, ESPL1, ESR2, ESRP1, ETFB, ETHE1, ETV5, EVA1C, EVPL, EXD3, EXO1, EXOG, EXOSC8, EXPH5, EZH2, F5, FAF1, FAM111A, FAM111B, FAM117B, FAM177B, FAM184A, FANCA, FANCB, FANCC, FANCD2, FANCD2OS, FANCF, FANCI, FANCL, FAR1, FAR2, FAT1, FBLIM1, FBXL5, FBXL6, FBXL8, FBXO43, FBXO48, FBXO5, FCGBP, FDFT1, FER1L6, FERMT1, FEZ2, FGD1, FGD4, FH, FHL2, FIGN, FIGNL1, FILIP1L, FIS1, FKBP5, FKTN, FLVCR1, FMN1, FMO5, FN3KRP, FOS, FOXP1, FOXRED1, FRMD3, FRMD4B, FSIP2, FUT2, FUT8, FUT9, FXYD3, FZR1, G2E3, GABPB2, GADD45GIP1, GALM, GALNT1, GALNT10, GALNT12, GALNT13, GALNT3, GALNT5, GALNT7, GAN, GAS2L3, GATA4, GATAD2B, GCFC2, GCNT1, GCNT3, GDA, GEN1, GFUS, GGH, GIN1, GINS1, GINS2, GINS4, GIPC2, GKAP1, GLA, GLB1L2, GLRX2, GLUL, GMDS, GMPS, GNAQ, GNB2, GOLM1, GOLPH3L, GON4L, GON7, GOT1, GOT2, GPAA1, GPATCH2, GPD1L, GPHN, GPRC5A, GPRIN3, GPSM2, GPX1, GPX2, GRAMD2B, GRB7, GRTP1, GSDMD, GSTCD, GSTK1, GSTO1, GSTO2, GSTP1, GTF2A2, GTSE1, GUSB, H1-0, H1-1, H1-10, H1-2, H1-3, H1-4, H1-5, H2AC11, H2AC15, H2AC17, H2AC18, H2AC25, H2AJ, H2AX, H2AZ1, H2AZ2, H2BC11, H2BC15, H2BC9, H3-3A, H3C10, H3C12, H3C8, H4C3, HAGH, HAS3, HAT1, HAUS5, HAX1, HDAC11, HDAC4, HDGF, HEBP2, HECW1, HELLS, HEPH, HERC2, HGSNAT, HHLA2, HIBCH, HINT1, HIP1, HJURP, HLCS, HLTF, HMGB1, HMGB2, HMGB3, HMGCS2, HMGN2, HMMR, HNF4A, HNF4G, HNRNPA0, HNRNPF, HOOK2, HOXB7, HPRT1, HR, HRCT1, HS6ST2, HSD17B2, HSPB1, HTR2B, HYLS1, ID1, IDH1, IDH2, IER2, IER5, IFRD2, IFT122, IFT74, IGSF9, IKBIP, IKBKB, IL17RA, IL17RE, IL20RA, ILF2, ILF3, IMP3, IMPA2, INO80E, INPP5A, INSC, INSR, INTS7, INVS, IPO9, IQCE, IQGAP2, IQGAP3, IQSEC2, IRAK4, IRS1, ITGA6, ITGA9, ITGB3BP, ITGB4, ITPKB, JAGN1, JOSD1, JPH1, JPT1, JUNB, JUND, KANK1, KAT2B, KBTBD12, KCNK1, KCNQ3, KCNQ5, KCTD3, KDELR3, KDM3B, KHDC1, KHDC4, KIAA0040, KIAA0586, KIAA1549, KIAA1549L, KIAA1958, KIF11, KIF13A, KIF14, KIF15, KIF18A, KIF18B, KIF20A, KIF20B, KIF21A, KIF22, KIF23, KIF24, KIF2C, KIF4A, KIF7, KIFAP3, KIFC1, KIZ, KLF3, KLF4, KLHDC9, KLHL18, KLHL20, KLHL22, KLHL23, KLK1, KMT5A, KNL1, KNSTRN, KNTC1, KPNA2, KPNB1, KRT18, KRT19, KRT8, L2HGDH, LACTB2, LAD1, LAMTOR2, LAMTOR4, LANCL1, LARGE1, LARP1B, LARP7, LBR, LCLAT1, LDAH, LDLR, LDLRAD4, LETM2, LFNG, LGALS3, LGALS4, LGALS9, LGR4, LGR6, LIG1, LIMK2, LIN54, LIN7B, LIPH, LMF1, LMF2, LMNA, LMNB1, LONRF2, LPGAT1, LRCH1, LRIG3, LRP10, LRP11, LRP4, LRP5, LRR1, LRRC37A3, LRRC45, LRRC61, LRRC63, LRRCC1, LRRK1, LSM2, LSM3, LSM4, LSM5, LSM7, LSM8, LYPD6, LYZ, MACROD1, MACROH2A1, MACROH2A2, MAD1L1, MAD2L1, MAGEF1, MAGI1, MAGI3, MAL, MAL2, MALL, MAN2A1, MAP3K13, MAP3K14, MAP3K3, MAP3K5, MAP7, MARVELD3, MAST2, MASTL, MBD4, MBOAT1, MCM10, MCM2, MCM3, MCM4, MCM5, MCM6, MCM7, MCM8, MCM9, MCMDC2, MCOLN2, MCOLN3, MCRIP2, MCU, MDH1, MDH2, ME1, MECOM, MEGF6, MELK, METAP1D, METTL18, METTL21A, METTL27, METTL5, MFSD6, MGAM2, MGLL, MGME1, MGST2, MGST3, MIA3, MICALL2, MID1, MIDN, MIS12, MIS18BP1, MISP, MKI67, MKKS, MMP28, MMP3, MMS22L, MND1, MNS1, MNX1, MOB3B, MOGAT3, MORC4, MPC2, MPDU1, MPG, MPHOSPH9, MPST, MPZL1, MRE11, MSH2, MST1R, MTBP, MTCL2, MTHFD1, MTLN, MTX1, MUC12, MUC13, MUC3A, MUC5AC, MUC5B, MUTYH, MVB12A, MXD3, MYBL1, MYBL2, MYEF2, MYEOV, MYH15, MYO19, MYO1A, MYO1D, MYO3A, MYO5C, MYO7B, MZT1, MZT2A, MZT2B, NAA38, NAE1, NANS, NAP1L4, NASP, NCAPD2, NCAPD3, NCAPG, NCAPG2, NCBP2AS2, NCEH1, NCOA2, NDC1, NDC80, NDE1, NDUFA2, NDUFA6, NDUFAB1, NDUFAF6, NDUFB1, NDUFB10, NDUFB11, NDUFB2, NDUFB3, NDUFB9, NDUFS6, NDUFS7, NDUFS8, NEDD1, NEIL3, NEK2, NELFB, NEMP1, NENF, NETO2, NFATC2IP, NFATC3, NFIA, NFIC, NFIX, NGEF, NHERF4, NHLRC3, NHP2, NHS, NHSL1, NIBAN1, NIT1, NLGN1, NMU, NOP56, NOS1AP, NOXA1, NPAT, NPIPB15, NPNT, NQO1, NR3C2, NR6A1, NRM, NSD1, NSD2, NSD3, NSMCE2, NSUN5, NSUN7, NT5DC3, NT5E, NTHL1, NTPCR, NTSR1, NUCB2, NUCKS1, NUDCD1, NUDCD2, NUDT1, NUDT2, NUDT8, NUF2, NUP133, NUP155, NUP210, NUP35, NUP42, NUP43, NUP85, NUP93, NUSAP1, NXPH4, OAS1, ODF2, OGN, OIP5, OMD, ONECUT2, ONECUT3, ORC1, ORC6, OSBPL10, OSBPL5, OTUD3, OXCT1, OXNAD1, P4HTM, PA2G4, PABIR2, PAICS, PAK1, PALB2, PALM2AKAP2, PAM, PAQR4, PARD3B, PARN, PARP1, PARP2, PARPBP, PASK, PAX3, PAXIP1, PBK, PBRM1, PBX1, PBX3, PBX4, PCBD1, PCBD2, PCLO, PCM1, PCNA, PCNT, PCSK7, PDAP1, PDE11A, PDE3B, PDE7A, PDSS1, PDSS2, PEX10, PFN1, PGAP1, PGP, PHACTR2, PHACTR4, PHB1, PHF19, PHF7, PHLPP2, PHTF2, PIBF1, PIDD1, PIF1, PIGC, PIGZ, PIK3C2B, PILRB, PIMREG, PIN1, PINLYP, PIP5K1B, PITPNM3, PIWIL4, PKMYT1, PKP2, PKP3, PKP4, PLAC8, PLAT, PLB1, PLCB4, PLCD3, PLCE1, PLCH1, PLCL2, PLEKHA6, PLEKHG4B, PLEKHH2, PLEKHJ1, PLK1, PLLP, PLOD3, PLPP2, PLS1, PLSCR4, PLXNA2, PMPCB, PMS1, PNKP, PNMA1, PNN, PNRC2, POC5, POF1B, POFUT3, POGZ, POLA1, POLA2, POLD2, POLD3, POLE, POLE2, POLE4, POLH, POLQ, POLR2E, POLR2J, POLR2K, POLR2L, POU2AF3, POU2F1, PPARA, PPARG, PPARGC1B, PPFIBP2, PPIA, PPIL6, PPIP5K1, PPIP5K2, PPM1G, PPM1L, PPM1N, PPP1R10, PPP1R12B, PPP1R1B, PPP1R1C, PPP1R35, PPP1R3E, PPP1R7, PPP1R9A, PPP2R3B, PPP2R5A, PPP2R5E, PRADC1, PRC1, PRCC, PRDM16, PRDM5, PRDX6, PRELID1, PRELID2, PRIM1, PRIM2, PRIMPOL, PRKDC, PRMT3, PRODH, PROM1, PRR11, PRR13, PRR15L, PRRX2, PRSS12, PRSS3, PSCA, PSIP1, PSMA1, PSMB3, PSMB9, PSMC3, PSMC3IP, PSME2, PSMG1, PSMG3, PSPC1, PSRC1, PTAR1, PTGES2, PTMA, PTPDC1, PTPN18, PTPN4, PTPRN2, PTTG1, PXMP2, PYM1, QTGAL, R3HDM1, R3HDM2, RAB8A, RABGAP1L, RABL6, RACGAP1, RAD1, RAD18, RAD21, RAD23A, RAD51, RAD51AP1, RAD54B, RAD54L, RAD54L2, RAD9A, RAI1, RAN, RANBP1, RANBP17, RANBP6, RANGAP1, RAPGEF5, RASSF1, RASSF7, RAVER2, RBBP7, RBBP8, RBL1, RBL2, RBM12B, RBM17, RBM47, RBM8A, RBP4, RCCD1, RCOR3, RDH10, RDM1, RECQL4, REEP4, REG4, REPS2, REV1, RFC2, RFC3, RFC4, RFWD3, RGS12, RGS3, RHBDL2, RHBDL3, RHEB, RHOBTB3, RIBC2, RIC8B, RIMS2, RIN2, RMI1, RNASEH2A, RNASEH2B, RNASEH2C, RNF169, RNF43, RNF8, RNPEP, ROCK2, ROR2, RPA3, RPH3AL, RPRD2, RRAGA, RRM1, RRM2, RSBN1L, RSRC1, RTN3, RTN4IP1, RUMY1, RUMY3, RUMY4, RUSC1, S100A10, S100A11, S100A14, S100A16, S100A4, S100A6, S100P, S100PBP, SAC3D1, SACK1D, SAMD1, SAMD12, SAMD13, SAMD5, SANBR, SAPCD2, SASS6, SATB2, SAXO6, SCAI, SCLT1, SCML1, SCNN1A, SCNN1B, SCYL3, SDHAF1, SDK2, SDR16C5, SEPTIN1, SERINC5, SERPINB1, SF3A2, SF3B5, SFMBT2, SFN, SFPQ, SFR1, SFXN2, SFXN5, SGO1, SGO2, SGSM3, SH2D3A, SH2D4A, SH2D6, SH3BGRL2, SH3D19, SH3RF2, SH3TC2, SHLD2, SHMT1, SHROOM2, SHTN1, SIAH2, SIK2, SIMC1, SIPA1L1, SIPA1L2, SIRAL1, SIVA1, SKA2, SLC12A8, SLC12A9, SLC25A25, SLC25A4, SLC25A40, SLC25A45, SLC25A5, SLC26A5, SLC35F3, SLC37A1, SLC38A10, SLC44A4, SLC45A3, SLC45A4, SLC4A4, SLC50A1, SLC6A20, SLC71A2, SLC9B2, SLC9D1, SLCO2A1, SLCO2B1, SLF1, SLF2, SLFN13, SMAGP, SMC1A, SMC2, SMC4, SMC5, SMC6, SMCO4, SMDT1, SMPD2, SMYD4, SNAPIN, SNRPB, SNRPD1, SNRPE, SNRPF, SNRPG, SNX5, SOBP, SOCS4, SOD1, SOX13, SPAG1, SPATA33, SPC25, SPCS1, SPDEF, SPDL1, SPDYE16, SPDYE2, SPDYE3, SPEF2, SPICE1, SPIRE2, SPOCK3, SPON1, SPRED1, SPRED2, SPSB3, SRGAP2, SRGAP2B, SRP9, SRPK1, SRPK2, SRRM2, SRSF2, SSH2, SSNA1, ST3GAL2, ST3GAL3, ST3GAL4, ST6GALNAC3, ST8SIA2, STAC, STAG3, STEAP1, STEAP2, STIL, STK17B, STK39, STMN1, STN1, STPG1, STRADB, STS, STX10, STXBP6, SUCLG2, SUGP2, SUGT1, SULT1C2, SUPT16H, SYBU, SYK, SYPL1, SYTL2, SYTL3, TACC1, TACC3, TAF6, TAF7, TALDO1, TANC1, TANGO6, TAX1BP1, TBC1D1, TBC1D31, TBC1D4, TBC1D5, TBCC, TBX18, TCAF1, TCEA3, TCERG1, TCF19, TCF20, TCF3, TCOF1, TCTA, TECR, TELO2, TENM3, TENM4, TEP1, TERF1, TESK2, TESMIN, TEX15, TEX30, TFDP1, TFDP2, TFF1, TFF2, TFF3, TGFBR3, THADA, THOC3, THOC7, THOP1, TIMELESS, TIMM13, TIPARP, TK1, TLDC2, TLN2, TMC5, TMCO1, TMCO4, TMEM106C, TMEM116, TMEM117, TMEM160, TMEM168, TMEM182, TMEM191B, TMEM238, TMEM242, TMEM243, TMEM45B, TMEM54, TMEM60, TMEM62, TMEM63A, TMEM92, TMEM97, TMEM98, TMPO, TNFRSF11A, TNFRSF1B, TNFSF9, TNIK, TNPO2, TNRC18, TNRC6B, TNS4, TOB1, TONSL, TOP2A, TOP3A, TOPBP1, TOR3A, TP53I13, TP53I3, TP63, TPD52L1, TPGS2, TPK1, TPR, TPRKB, TPX2, TRABD2A, TRANK1, TRAPPC9, TRERF1, TRIB2, TRIM13, TRIM15, TRIM2, TRIM24, TRIM26, TRIM37, TRIM73, TRIOBP, TRMT10C, TRMT11, TROAP, TSEN15, TSEN2, TSEN54, TSPAN1, TSPAN3, TSPAN8, TST, TTC13, TTC21B, TTC9C, TTF2, TTI1, TTK, TTLL12, TTLL5, TUBA1B, TUBA1C, TUBB, TUBB4B, TUBGCP3, TXN, TXNDC17, TXNIP, TYMS, TYW1, UBAC1, UBALD2, UBAP2, UBE2C, UBE2G2, UBE2S, UBE2T, UBL5, UBXN2A, UCK2, UFC1, UGGT2, UHRF1, ULK4, UMPS, UPK1B, UQCC3, UQCC5, UQCR10, UQCRFS1, UQCRQ, USH1C, USP10, USP13, USP31, USP39, UST, UVRAG, VILL, VKORC1L1, VPS13A, VPS29, VPS36, VPS45, VRK1, VSIG1, VSIG2, WDHD1, WDR62, WDR76, WDR90, WEE1, WNT7A, WWC1, WWOX, WWP2, XKR6, XKR9, XPR1, XRCC2, XRCC3, XRCC4, XTBD1, XYLT1, YDJC, ZBED11, ZBED8, ZBED8L, ZBTB7B, ZBTB7C, ZC3H12B, ZC4H2, ZCCHC14, ZDHHC12, ZDHHC13, ZDHHC14, ZDHHC3, ZFP36L2, ZFPM1, ZFYVE28, ZG16B, ZGRF1, ZNF121, ZNF138, ZNF254, ZNF257, ZNF277, ZNF302, ZNF367, ZNF423, ZNF43, ZNF431, ZNF438, ZNF440, ZNF462, ZNF519, ZNF525, ZNF680, ZNF681, ZNF69, ZNF701, ZNF704, ZNF714, ZNF718, ZNF726, ZNF736, ZNF738, ZNF761, ZNF789, ZNF830, ZNF850, ZNF852, ZNF92, ZRANB3, ZWILCH, ZWINT
Column: can-25-1117_table_s3_suppst3.xlsx-3_ArchetypesGenes-Unnamed_6

Paper: PMC13044532 (part 1 of 2)
